Gene lists read by software from the paper's tables and supplementary files (Rummagene). Names were converted to human gene symbols, whatever the organism studied; row order is not kept.

Genes (85): ABCB6, ACKR2, AGT, AR, CD40LG, CEBPA, CEBPB, CHUK, CREB3L3, CSF1, CSF2, CTNNB1, CTSG, CXCL12, EDN1, ELAVL1, ETS1, GMNN, HES1, HGF, HIF1A, IFNA2, IFNAR1, IFNB1, IFNG, IGF1, IKBKB, IKBKG, IKZF1, IL1B, IL21, IL33, IL6, IRF1, IRF3, IRF7, JAK1, JAK2, JUN, KLF4, LEP, LLGL2, MECOM, MED1, MTOR, MYC, MYD88, NCOA2, NFKBIA, NR1I3, NR4A3, NRG1, NSUN6, OSM, PARP1, PIK3CG, PNPT1, POR, PPARG, PPARGC1A, PRKCE, PTCH1, RIGI, ROR1, SASH1, SIRT1, SMAD3, SMARCA4, SOCS1, SOX1, SOX3, SP1, STAT1, STAT5B, STAT6, STING1, TGFB1, TGM2, TICAM1, TLR3, TLR4, TLR9, TNF, TRIM24, VEGFA
Column: pgen.1008796.s012.xlsx-S4A_Table_Female-biased_up-S4A_Table_Female-biased_up
Caption: overlap: 2.19E-23, i.e., there is a highly significant enrichment for gene targets of STAT5b (**S4A Table**)  Upstream Regulator analysis, implemented in IPA, was used to discover upstream regulators of the indicated sex-biased and sex-independent gene sets.Shown are those Upstream Regulators with a p-value of overlap < E-03 and an |activation Z-score| >2.(XLSX)  Click here for additional data file

Genes (28): AGT, CEBPA, CHUK, CTNNB1, CXCL12, IFNB1, IFNG, IGF1, IKBKB, IKBKG, IL17A, IL27, LEP, LGR4, LGR5, MED1, NFKBIA, NR5A2, OSM, PARP1, PIK3CG, PNPT1, PPARGC1A, STAT3, STAT5B, TNF, TRIM24, VCAN
Column: pgen.1008796.s012.xlsx-S4A_Table_Female-biased_up-Unnamed_12

Genes (25): ABCB6, ACOX1, AR, CTNNB1, FECH, FGF19, FST, FZR1, GPD1, HDAC1, HNF1B, NFE2L2, NR1I2, NR1I3, POR, PPARA, PPARG, PSEN1, RORA, RORC, SLC25A13, SLC5A5, SMARCB1, ST8SIA1, STAT5B
Column: pgen.1008796.s012.xlsx-S4B_Table_Male-biased_down-S4B_Table_Male-biased_down

Genes (160): ABCB6, ACKR2, AGT, APEX1, APP, AR, BAK1, CASR, CD38, CD40LG, CEBPA, CEBPB, CGAS, CHUK, CLEC1B, CREB3L3, CREBBP, CSF1, CSF2, CTNNB1, CTSG, CXCL12, CYB5R4, DNASE2, DOCK8, EGR1, EIF2AK2, ELAVL1, EP300, EPAS1, ERBB2, ERBB3, ERG, ETS1, FEV, FOXL2, FZD9, GATA1, GDF2, GLI1, GMNN, HGF, HIF1A, HTT, IFI16, IFIH1, IFNA2, IFNA4, IFNAR1, IFNAR2, IFNB1, IFNE, IFNG, IFNL1, IFNL3, IFNL4, IGF1, IKBKB, IKBKG, IL1B, IL1RN, IL21, IL5, IL6, INSIG1, IRF1, IRF3, IRF5, IRF7, JAK1, JAK2, JUN, KITLG, KLF4, LEP, LLGL2, MAP2K1, MAPK14, MAVS, MECOM, MST1, MYC, MYD88, MYOD1, NCOA2, NFATC2, NFKBIA, NFYA, NGLY1, NKX2-3, NOS2, NR1H3, NR1I3, NRAS, NRG1, NSD2, NSUN6, OSM, PA2G4, PARP1, PARP9, PGR, PIK3CG, PIK3R1, PML, PNPT1, POMC, PPARG, PRKCA, PRL, PTCH1, PTGER4, RELA, RIGI, ROR1, RORA, SAMSN1, SASH1, SAV1, SIRT1, SMAD1, SMAD3, SMARCA4, SMARCB1, SOCS1, SOCS3, SOX1, SOX3, SOX4, SOX9, SP1, SPARC, SPI1, STAT1, STAT2, STAT4, STAT5B, STING1, STK3, TAB1, TCF3, TCL1A, TGFB1, TGM2, TICAM1, TLR3, TLR4, TLR7, TLR9, TNF, TNFSF11, TNK1, TP53, TREM1, TREX1, TRIM24, TWIST1, VDR, VEGFA, WNT1
Column: pgen.1008796.s012.xlsx-S4C_Table_All_up-S4C_Table_All_up

Genes (114): ACKR2, ACOX1, AGT, APEX1, APOE, APP, AR, ATF2, ATF4, BMP2, CASR, CCNH, CD38, CD44, CEBPA, CEBPB, CGAS, CHUK, CNOT3, CREB1, CREBBP, CTNNB1, CTSG, CXCL12, ECSIT, EGF, EGFR, EGR1, ERBB2, ERG, FZD9, GATA1, GDF2, GLI1, GMNN, HGF, IFI16, IFIH1, IFNA2, IFNAR1, IFNB1, IFNG, IFNL1, IGF1, IGF1R, IKBKB, IKBKG, IL1A, IL1B, IL1RN, IL5, IL6, INSIG1, IRF3, IRF7, JAK1, JUN, KLF4, KMT2A, LEP, LGR5, MAVS, MED1, MYD88, NCOA2, NFKBIA, NR5A2, NRG1, NSD2, OSM, PGR, PIK3R1, PNPT1, POMC, POU5F1, PPARA, PPARD, PPARG, PPARGC1A, PRL, RELA, RIGI, RUNX2, S100A4, SASH1, SAV1, SIRT1, SMAD1, SMAD3, SOCS1, SOX1, SOX3, SOX4, SOX9, SP1, SPDEF, STAT1, STAT3, STAT4, STING1, STK3, TGFB1, TLR3, TLR4, TLR9, TNF, TP53, TREM1, TREX1, TRIM24, VDR, VEGFA, ZBTB20, ZMPSTE24
Column: pgen.1008796.s012.xlsx-S4C_Table_All_up-Unnamed_12

Genes (14): AR, CTNNB1, DUSP1, EGF, EPAS1, FST, HNF1A, HNF4A, MED1, NFE2L2, NR1I3, NR3C1, PPARG, STAT5B
Column: pgen.1008796.s012.xlsx-S4D_Table_All_down-S4D_Table_All_down

Genes (65): ACACB, ACOX1, ACSS2, ADIPOQ, AGT, ATP2A2, ATP7B, BMAL1, CEBPB, CTNNB1, CYP7A1, DBI, EGF, ELOVL5, ERBB2, FASN, FBXW7, FGF19, FOXA2, GCK, GHRL, HNF1A, HOXA10, IGF1, INSIG1, INSIG2, INSR, JUN, LAMTOR1, LHX1, LMNB1, LPIN1, MAF, MBTPS1, MFSD2A, MLX, MLXIPL, MYC, MYD88, NCOA2, NPPB, NR1D1, NR1H2, NR1H3, NR1I3, NR5A2, NRG4, PCYT2, PEBP1, PML, POR, PPARD, PPARG, PPARGC1B, RABL6, RPTOR, RXRA, SCAP, SFRP1, SH3TC2, SREBF1, SREBF2, STAT3, USF2, ZBTB20
Column: pgen.1008796.s012.xlsx-S4D_Table_All_down-Unnamed_12

Genes (120): ABCB6, ACKR2, ACOX1, ADORA2A, AGT, APOA1, APP, ARHGAP31, BAK1, BTNL2, CAMK4, CD40LG, CEBPB, CGAS, CHUK, CLEC1B, CREB1, CSF1, CSF2, CTSG, CX3CR1, CXCL12, CYB5R4, DICER1, DOCK8, DTX1, EGFR, ETV1, F3, FFAR3, FZD9, GAPDH, GATA4, GDF2, GLI1, GMNN, GPER1, HIF1A, HNF4A, IFNAR1, IFNAR2, IFNK, IFNL1, IFNL3, IGF1R, IKBKB, IKZF1, IKZF2, IL17A, IL1RN, IL21, IL27, IL5, IRF4, JAK1, JUN, KLF4, LEP, LLGL2, MAP2K1, MAVS, MST1, MTOR, NGLY1, NKX2-3, NOTCH1, NR0B1, NR4A3, NRG1, NSD2, NSUN6, PAF1, PARP1, PIK3CG, PNPT1, POU5F1, PPARGC1A, PRKCA, PRKCE, PRL, PTCH1, PTGER4, RIGI, ROCK1, ROR1, RORA, RUNX3, SAMSN1, SAV1, SIRT1, SMTNL1, SOCS1, SOCS3, SOD1, SOX1, SOX3, SP1, SPARC, SPDEF, SPI1, STAT1, STAT2, STAT4, STAT5B, STAT6, STING1, STK3, TAB1, TGM2, TLR4, TLR7, TNF, TREX1, TRIM24, USP18, USP22, VEGFA, WNT1, ZBTB48, ZFP36
Column: pgen.1008796.s012.xlsx-S4E_Table_All_responsive-S4E_Table_All_responsive

Genes (99): ACKR2, ACOX1, ADIPOQ, APP, ATF2, ATF4, ATP7B, CASR, CGAS, CHUK, CREB1, CTNNB1, CTSG, CYP7A1, DBI, DGAT2, ECSIT, EGR1, ELOVL5, FASN, FGF19, FUT8, FZD9, GATA1, GLI1, GMNN, HNF1A, HTT, IFNA2, IFNAR1, IFNB1, IFNG, IFNL1, IKBKB, IKBKG, IL1B, IL1RN, IL5, IL6, INSIG2, IRF7, KMT2A, LEP, LGR5, MACROH2A1, MAVS, MLXIPL, NFATC2, NFKBIA, NOS2, NR1D1, NRG1, NSD2, OSM, PIK3CG, PNPT1, POR, POU5F1, PPARA, PPARGC1B, PRKCA, RIGI, RUNX2, S100A4, SAV1, SCAP, SCD, SFRP1, SH3TC2, SIRT1, SMAD1, SMAD3, SOCS1, SOX1, SOX3, SOX4, SP1, SPDEF, SREBF1, SREBF2, STAT1, STAT4, STING1, STK3, TBK1, TCL1A, TGFB1, THRB, TLR3, TLR9, TNF, TP53, TRIM21, TRIM24, VDR, VEGFA, YAP1, ZBTB20, ZMPSTE24
Column: pgen.1008796.s012.xlsx-S4E_Table_All_responsive-Unnamed_12

Genes (66): ABCB6, ACKR2, ACOX1, AGT, APEX1, CD40LG, CHUK, CREB3L3, CSF1, CTSG, CXCL12, EP300, HGF, HIF1A, HNF4A, IFNA2, IFNAR1, IFNB1, IFNG, IKBKB, IKBKG, IKZF1, IL1B, IL6, IRF1, IRF3, IRF7, JAK1, JAK2, KLF4, LEP, LLGL2, MECOM, MYC, MYD88, NFKBIA, NR4A3, NRG1, NSUN6, OSM, PARP1, PIK3CG, PNPT1, PPARGC1A, PTCH1, RELA, ROR1, SIRT1, SMAD3, SOCS1, SOX1, SOX3, STAT1, STAT5B, STAT6, STING1, TGFB1, TGM2, TICAM1, TLR3, TLR4, TLR9, TNF, TNFSF11, TRIM24, VEGFA
Column: pgen.1008796.s012.xlsx-S4F_Table_All_sex_responsive-S4F_Table_All_sex_responsive

Genes (34): ACOX1, ATP7B, CHUK, CXCL12, CYP7A1, DBI, ELOVL5, F2R, FGF19, FOXA2, IFNB1, IFNG, IKBKB, IL1B, INSIG1, INSIG2, LEP, LGR4, LGR5, MAPK3, MBTPS1, NFKBIA, NR1H3, NR5A1, PARP1, PPARGC1B, RELA, SCAP, SREBF1, SREBF2, TGFB1, THRB, TNF, ZBTB20
Column: pgen.1008796.s012.xlsx-S4F_Table_All_sex_responsive-Unnamed_12

Paper: PMC7263639
